Gene lists read by software from the paper's tables and supplementary files (Rummagene). Names were converted to human gene symbols, whatever the organism studied; row order is not kept.

Genes (17): CENPM, CFAP107, CISH, FPR1, HBA2, HBD, HBG1, HBQ1, LRRC3B, MYH1, NFE2, RFX2, SLC25A34, TBC1D1, TPPP3, TSPAN8, VNN2
Column: 12967_2024_Article_5484.nxml-Table_4-Gene_symbol

Genes (14): EEF1G, EEF2, EIF2AK2, G6PC3, GYS1, LARS2, MTO1, PFKM, RARS2, SRPRA, TBC1D1, ULK1, ULK2, VPS13A
Column: 12967_2024_Article_5484.nxml-Table_5-Gene_symbol

Paper: PMC11265369
